Paper: PMC10573327
Gene lists read by software from the paper's tables and supplementary files (Rummagene). Names were converted to human gene symbols, whatever the organism studied; row order is not kept.

Column: am3c06318_si_002.xlsx-Sheet_1-geneID; am3c06318_si_002.xlsx-Sheet_1-geneName
Genes (40): AP3B1 ARHGAP12 ASPH ATP11A BRWD1 CAMSAP3 CSKMT DCAF11 DLG1 DNM1L FASTKD1 GPER1 HDAC8 HM13 IFI16 IFIT3 MARK1 MFSD11 MIA2 MYO15B NEB PARP11 PDXK PGRMC2 PHACTR1 PTPN21 RELT RGS3 RMND5B SPG7 TIMM17B TLE3 TMEM161B TTC7A TTN UCHL5 ZNF254 ZNF268 ZNF654 ZNF814
